Paper: PMC8008688 (part 1 of 2)
Gene lists read by software from the paper's tables and supplementary files (Rummagene). Names were converted to human gene symbols, whatever the organism studied; row order is not kept.

Column: 12859_2021_4093_MOESM1_ESM.xlsx-Table_S1-Table_S1_Summary_on_predictions_of_end_preference_of_195_transcription_factors_TF_with_ground_truths_using_both_eDBD_model_and_full_length_model
Caption: Seven nucleosome-TF interaction patterns for **1**  Additional file 1. Supplementary Tables S1 to S13
Genes (194): RFX3, HOXD10, GSX2, GATA4, DLX4, GATA2, HOXD12, FOXK2, FOXJ2, ATOH1, TBX4, TLX2, SOX11, HOXB7, RFX5, MAFA, TGIF2LX, GATA6, TGIF2LY, TFEC, ZIC4, NR3C2, ELF5, EVX1, HOXD4, IRX5, POU2F3, HMBOX1, SOX18, USF2, PROP1, OTX1, PRRX1, CLOCK, POU4F2, NFATC3, POU2F2, DLX5, BARHL1, CREM, FOXO1, SHOX, HOXC11, CREB3L1, BHLHE40, FOXD2, ELK3, DUXA, VENTX, FOXO6, CREB5, RAX, NFATC2, FLI1, GLI3, MYOG, TBX21, ERG, VSX1, IRF8, NFATC1, ATF3, MAF, JUND, HSF1, TF, MLX, SRF, TCF4, TFAP2B, CEBPB, NKX6-2, LMX1B, NHLH1, ARX, HOXB13, PITX3, YBX1, NFATC4, CEBPE, DMBX1, ALX3, SOX10, TBXT, TFEB, FOXB1, FOXI1, OLIG2, PITX2, NKX2-3, IRX1, MNX1, GATA3, CUX1, TFE3, TFAP2C, FOXA2, LBX2, BHLHE22, ETV4, SREBF1, RUNX3, PAX1, NANOG, MSX2, FIGLA, ONECUT2, ELF1, SIX6, ELF2, VAX2, GSC2, HOXC10, IRF3, HOXA10, TCF12, HOXD3, XBP1, DLX1, FOXO4, EVX2, ESX1, HMX1, OTX2, MYCN, EOMES, FOXD3, LEF1, POU3F4, POU4F1, SOX7, PHOX2B, CDX1, ATF2, ISL1, LMX1A, NKX2-4, BHLHA15, HES2, SREBF2, CREB3L4, SOX2, ZGLP1, MIXL1, FEV, POU3F2, MYBL1, PAX2, PROX1, TGIF2, PKNOX2, PDX1, HOXA2, POU4F3, HSF4, RFX4, EN2, MAFG, ETV1, EN1, CREB1, SOHLH2, FOXK1, PAX7, VSX2, DLX2, SOX14, THRB, TFAP4, NFKB2, MYBL2, POU1F1, MEIS2, ARGFX, TBX3, MSX1, GSX1, FOXE1, MEIS3, SPIB, E2F8, HES5, HOXD9, TBX2, PITX1, RFX1, ETV5, SOX12, NR4A2, ELF4, RFX2, DRGX, VAX1, ZIC1

Column: 12859_2021_4093_MOESM1_ESM.xlsx-Table_S2-Table_S2_-_Sequence_information_of_Homo_sapiens_transcription_factors_TF_with_full_length_model_end_preference_predictions; 12859_2021_4093_MOESM1_ESM.xlsx-Table_S10-Table_S10_-_Sequence_information_of_human_transcription_factors_TF_sorted_based_on_domain
Caption: Seven nucleosome-TF interaction patterns for **1**  Additional file 1. Supplementary Tables S1 to S13
Genes (1627): SOX11, AFF3, HIVEP1, ASCL3, ANKRD30A, ZNF285, DMRTA2, HOXA3, L3MBTL3, PARP12, ZNF449, MYT1, SP4, GLIS2, LRRFIP2, ZNF48, NFE2L2, ZNF469, SCRT2, TBX3, IRF1, GLI3, ASCL1, PLAGL1, ZNF699, ZSCAN10, ZNF446, ZNFX1, ZNF865, TERF2, ZNF324, ZNF439, ZNF132, GRHL3, ZNF627, ZNF557, ZNF665, ZNF724, HOXD12, ZSCAN32, MAFB, ZNF575, ZBED4, ZNF212, INSM1, NEUROG3, ZNF524, MEOX2, SHOX2, ALX4, THAP6, SREBF1, NFIL3, MSGN1, ZNF608, NKX2-6, ZNF420, PAX4, HOXB6, ZNF107, HSFX4, PURA, ZNF653, PRRX2, PHTF1, TSC22D2, ETV2, ZNF141, TBX20, FOXK1, ZNF268, HNF4G, ZNF543, PAXBP1, ZNF571, FOXD4L6, WDHD1, ZNF878, ZNF471, ZNF114, HHEX, ZNF705A, AHRR, ZNF775, ZBTB42, ZNF384, ATF3, E2F6, EBF3, NFYA, ZNF195, ZNF616, MYF5, SALL1, ZBTB40, OLIG1, MYCN, DLX5, TTF1, ZNF30, ZNF586, LHX6, FOXR2, THAP4, ZNF2, PRDM6, ZNF530, DMRTC1, KLF18, NKX3-1, RELB, ESR2, ZNF596, HLX, ZFP91, ZNF140, DMRTA1, ZNF391, HEY1, ZNF561, RFX3, ZNF846, ZNF584, ATF1, PMS1, UBP1, DDIT3, NFKB2, ATOH8, TFAP2D, ZNF764, GATA4, ZNF28, HOXA11, ESRRA, PITX2, ZNF823, ARID1A, ZNF813, SNAI2, HELT, ZNF707, ST18, TOX2, POU6F2, RARG, ZNF445, ZNF155, HIVEP2, ZNF879, HSF4, STAT5A, DUXA, HIC1, ZNF26, ELF3, FOXI1, AHCTF1, ZNF263, GBX1, ZNF382, ZNF600, LYL1, TEAD1, ZBTB22, HOMEZ, ZNF180, ZFP69B, LHX1, ZNF302, LCOR, TCF25, SP6, ZFP90, TLX2, ZNF837, HOXC13, CEBPA, SP140, THAP11, USF2, ZNF670, KLF13, ZNF10, CC2D1A, RCOR3, FOXN1, TLX3, ZSCAN21, ZNF3, TCF7L2, ZNF787, MYF6, ZNF224, MITF, DMRTC2, POU5F2, ZNF121, TOX3, POU3F3, MTF1, ZNF512, FOXP3, RELA, MEOX1, ZNF556, ZNF221, ZNF442, ZNF337, ZNF629, HES7, CARF, ZNF496, HSF5, HOXD9, NR4A1, ZNF92, ZNF662, ZSCAN9, REST, ZNF776, MLXIP, ZNF433, TEAD3, ZNF462, ATOH1, ZNF503, JUND, ZNF619, ISX, CREM, OSR2, SP140L, ZNF33B, TBX19, SP1, NFKB1, RFXANK, KLF3, ATOH7, HOXC12, FOXS1, ZNF33A, NR1H3, CSDE1, PLAGL2, IRF3, IKZF3, ZNF816, NFE2L3, ZNF708, TERB1, RAX2, ZNF777, PAX5, GPBP1, ZNF227, SMARCAL1, ZNF565, TFAP2E, ZNF618, ID1, ZEB1, MEF2B, BARHL2, ZNF689, HOXD13, ZNF554, NPAS2, TWIST2, JAZF1, ZNF506, STAT4, TFAP4, ZIC1, EGR2, RCOR1, AR, ZNF416, LBX2, SNAPC4, TSHZ3, ESRRG, ZNF264, IRF2, NKX2-1, GATAD1, NKX1-2, PKNOX1, ZNF142, BHLHE41, SP8, MNT, PROP1, ADNP2, ZNF280A, LTF, TFB1M, ZNF687, ZNF491, ZNF324B, ZNF225, SP3, AFF2, ETV1, GATA2, FOXK2, MYBL2, GSC2, SMAD4, POU3F2, ZNF658, ZNF709, SIX2, GON4L, BATF3, VEZF1, ZNF75D, ZNF91, ZBTB46, ETV6, ZNF35, ESR1, SIM1, REL, TFDP2, HOXB5, ZNF235, IRX6, RBAK, ZEB2, ZFP42, ZFP36L2, PREB, BCL6, RFX4, ZBTB10, ZBTB41, IKZF4, STAT1, IRX4, IRF9, HDX, ZNF492, STAT3, ZNF784, TFDP1, ZNF415, MSX1, RFX2, RXRB, ZNF814, PHOX2A, TP53, DNAJC1, ZNF287, ARID4A, ZNF644, NFE2, TSHZ2, PAX3, ZNF254, NFRKB, MEIS2, ZNF667, ZNF275, MSX2, SP9, FOXJ1, ELK3, PIAS2, ZNF527, ZNF71, IKZF2, PURB, ZNF763, ZFP3, ZNF641, KLF12, BSX, ZBTB8A, IRX2, NFYC, SMARCC2, KLF2, ZNF274, IRF6, DPRX, ZNF320, CDX1, NPAS3, FOXR1, TBX6, LBX1, ZNF518A, ZNF614, HEY2, HMX3, ETV3L, ZNF589, TFE3, JARID2, SMAD7, ZBTB21, HES5, JDP2, MAFF, ZNF680, ADNP, NR2C2, TFAP2B, DBP, GPBP1L1, INSM2, HOPX, ZNF343, NR6A1, NKX3-2, HNF1A, ELK1, SPZ1, PRDM5, ZIC4, ZNF624, SREBF2, CENPX, ZBTB24, PRRX1, ZNF354B, ZNF526, ZNF233, TAX1BP1, PDX1, ZSCAN5B, ZNF93, FOXC2, ZFP92, ZNF304, ZNF280C, MIDEAS, ZNF414, MZF1, ZNF681, MAF, SPI1, ZSCAN18, ZNF582, HSF2, ZNF585A, ZSCAN16, FOSL1, NEUROG1, ZNF587, SUB1, EPAS1, ZNF211, TCFL5, ZNF799, ZNF362, TBX10, POU3F1, ZNF705G, ZNF358, ZNF606, BCL6B, HIC2, NEUROD4, CREB3L2, ZNF444, ZNF502, GZF1, KLF9, ZNF580, ZNF182, TCF24, BHLHE22, FEZF1, NANOG, GLI4, GATA6, ZNF704, RFX6, PURG, TBXT, GABPB2, HES4, SIX4, ZSCAN23, ZNF440, ZFP14, PKNOX2, CASZ1, DLX6, ZNF80, ZNF772, ZNF766, ZIC3, ZFHX3, SOX10, ZSCAN2, ZKSCAN8, LMX1B, EVX1, MLXIPL, TSC22D3, NR5A2, ZNF630, LHX9, ATF6, ZNF594, ZNF425, ZNF329, NCOR2, NR4A3, MGA, ZNF678, HOXB13, ZFP36L1, NKX2-5, ZNF688, CENPS, ZNF383, LHX2, TFAM, ZNF821, SETDB2, ZNF200, ZNF570, CNBP, ZNF331, ZHX1, MYRF, OLIG2, HMX2, ZNF251, HMGB2, DNAJC2, WT1, NFAT5, FOXP1, OTX2, MEF2C, FOXD4L5, POU2F3, GATA5, ZNF695, ZNF512B, KLF10, TP73, GLIS1, BHLHA15, GSX1, ZBTB2, NR0B1, ZNF727, ZNF585B, OTX1, SMAD1, HOXB2, NFIB, FOSB, ZNF429, JUNB, MYT1L, ZNF41, ZNF443, FOXL1, SOX3, BNC1, ZNF737, ZFP30, HSF1, TBX15, MNX1, ZNF621, SOX6, ZNF326, NANOGP8, ZNF672, ZNF480, ZSCAN25, XBP1, HES2, E2F4, KLF1, ZNF717, ZNF350, KLF15, THAP10, ZNF490, SNAI1, SIM2, ISL1, ZNF836, RCOR2, BACH1, ZBTB3, FEZF2, CARHSP1, ZNF148, ZNF517, ZSCAN1, RHOXF1, ZNF318, ZNF559, ETS2, ZNF284, HMGB3, ZNF891, ZNF44, FOXJ2, CEBPG, ZBED6, ZNF202, ZBTB37, ZNF181, POU5F1, ZNF746, KIAA1549, ZNF101, DACH2, ZNF37A, ZMIZ1, HIF3A, PBX1, ZNF154, E2F8, ZNF223, ARID5A, RBPJL, OVOL2, UNCX, HMGXB4, RFX7, NKX2-8, LMX1A, MYEF2, FOXA3, FOXQ1, ZNF628, FOXE3, CENPA, SOX8, KLF7, ZNF791, SALL3, ZNF700, ZNF510, ZNF341, CEBPZ, SP100, ZBTB7B, ZNF253, ZNF625, DRGX, GTF2IRD1, LHX8, SCX, E2F2, EMX1, CUX1, SOX13, FOXI2, TWIST1, NR2E1, HMGB1, FERD3L, ZNF208, ZBTB47, ZNF831, ZNF790, ZBED2, TADA2B, NME2, ZIM2, NR1I3, ATF5, ZNF696, ZNF610, HES6, PHOX2B, ZNF77, ANHX, RERE, ZNF76, ZNF705D, TFAP2C, MAEL, MXI1, FIGLA, NR2F6, ZNF500, ZBTB38, ZNF513, NKX2-4, CPHXL, HMX1, ONECUT3, ZNF716, ZSCAN4, ZNF75A, ZNF711, ZBED1, SETDB1, TUB, SEBOX, CSRNP3, TFAP2A, ZFY, ASCL5, ZNF555, EMX2, ZNF548, ZNF646, RUNX2, ZNF664, SOX18, HEYL, IKZF1, ZNF747, REPIN1, GATA3, L3MBTL4, HMGB4, CREB3L4, CREBL2, ZNF276, RREB1, SCRT1, ZNF605, BARX1, HAND2, PRDM13, PAX8, MEIOSIN, ZNF311, PATZ1, HOXB4, ZNF32, ZFPM1, ZBTB48, CBFB, MECOM, HOXC10, TADA2A, ZNF396, GTF3A, GCM1, NR1D2, VAX1, ZNF785, ZNF736, ZNF250, PAX6, TP63, TET2, ZNF660, BCL11B, RBPJ, HOXA7, THAP1, ZNF569, ZNF394, ZNF20, NR2C1, GFI1, SALL2, ZBED3, ZNF786, ZNF436, ZBTB11, ZXDC, ZNF706, MLLT10, E2F3, DLX4, RORB, ZBTB45, ALX1, DMRT1, ETS1, NKX6-3, ZNF222, ZNF835, TBX21, LHX3, GRHL1, IRX1, ZFP82, E2F5, ZNF567, KLF16, ZSCAN22, TCF15, ZNF277, GATAD2B, TOX, ZNF484, ZNF334, RUNX3, ZNF730, TGIF2LY, ZNF79, ZNF721, NR2F1, HOXD11, ZSCAN12, HOXA2, ZNF550, EOMES, THRA, BAZ2A, ZNF133, ZNF281, SOX2, ZNF516, ZFP57, GTF2I, TAL2, MECP2, ZNF577, TCF7, DEAF1, ZNF157, ZNF852, ZNF793, ARID2, ZNF7, BARX2, PRDM16, TGIF2, YY2, IRX3, ZNF691, ZNF511, ZNF217, ZXDB, MAZ, ZNF521, ZNF514, ZNF100, FOXA2, POU3F4, NR1D1, ARID3A, NR3C2, ZNF648, ZNF888, ZBTB4, HMG20B, ZNF623, TRERF1, ZNF454, TULP2, ZNF728, MXD3, ZBTB16, ZNF16, TEAD4, HOXA1, ZNF780B, NFATC4, DMRTB1, ZSCAN29, ZNF407, CAMTA1, ID2, TOX4, ZSCAN5C, HES3, HESX1, OLIG3, ELF5, PRDM10, ZNF136, KLF6, NRL, HNF4A, FOXO4, ZNF540, ZNF615, MIXL1, NFIA, ZNF426, TBX22, HMGA2, GABPA, ZNF239, RBCK1, HMG20A, ZNF322, CAPN15, FOXP4, ZNF576, NEUROD2, ZNF792, ZNF729, ZFHX2, FOXD4L1, SPIC, ZNF316, ZNF573, PAX2, ZNF236, ZNF488, SFPQ, PLEK, CREB3L1, ZNF770, IRF7, ZNF404, ZNF551, EGR1, DBX2, BATF2, AFF4, SIX1, FOXJ3, HSFX2, FOXO3, ASCL4, TBX18, THAP9, NKRF, FEV, STAT5B, ZNF487, ARID3B, THYN1, IKZF5, ZBTB35, ZNF169, HOXD10, ZNF705B, ZNF732, ZNF366, USF3, ZNF177, VAX2, ZBTB33, THAP7, DLX2, CSRNP2, ZNF519, TBX2, ZBTB5, CTCF, ZNF260, ZNF578, MYSM1, TULP1, IRF8, ZNF507, NR2E3, ZFPM2, MKX, TERF1, ZNF609, ZNF528, CSRNP1, ZNF749, TBR1, ZNF860, DUXB, ZKSCAN7, TULP3, ZNF541, FOXD4L3, FOXO6, MBD3, ZNF668, NCOR1, HOXB1, SOX17, VSX2, FOXH1, ARGFX, ZSCAN26, ZNF8, NR1I2, FOXD4L4, LEF1, NEUROD1, ZHX3, ZNF783, ZNF800, USF1, PBRM1, RHOXF2B, ZNF146, ZNF669, POU1F1, ZXDA, HOXD8, ZNF599, PRDM2, DACH1, ZNF574, ZBTB6, HOXA9, THAP12, RHOXF2, ZNF135, AFF1, FOXC1, CDX4, ZNF483, ZNF607, VSX1, PIAS1, ZNF234, TFCP2L1, HOXC5, TSC22D1, PITX1, NR5A1, ZKSCAN4, ZBTB17, HOXA10, BMAL1, UBTFL1, MBD4, PGR, NFATC3, SETBP1, ZNF354A, ZNF774, ZFHX4, ZBTB43, SON, ZNF81, NFATC1, ZNF189, ZNF676, ZNF12, ID4, ZNF215, RORA, SOX15, ZNF579, ZNF335, SAMD11, HIVEP3, ZNF581, ZNF300, ZBTB34, ZNF470, ZNF536, ZNF280B, HSFX1, EHF, MAX, ZNF367, CLOCK, ZNF165, ZBTB44, ZBTB18, ZNF768, THAP3, ARID3C, TCF7L1, EN1, AIRE, MEF2D, PIAS4, PITX3, PLSCR1, BHLHE40, ZNF805, ZNF292, ZNF112, ZNF592, LIN28B, ZNF256, MIER3, NR1H2, CREB3, ZFP1, EBF2, THAP2, ZNF257, EN2, NEUROD6, DLX3, ZNF69, ZNF66, ELF4, MAFG, FOXN3, ZNF827, PPARD, PRDM4, ZFP62, BHLHA9, XPA, ZNF485, ZNF417, ZMIZ2, SMAD5, ZNF713, ARX, DUX4, TSC22D4, ZFP41, PTF1A, ONECUT2, SOHLH1, ZNF525, NFIC, PRDM1, GABPB1, HMGA1, EBF4, SOX12, MEF2A, ZNF714, FOXD2, MYOG, ZNF143, ZNF595, ZIM3, NR2F2, SPIB, HLF, NOTO, SP2, ZNF587B, PPARA, POU5F1B, BCLAF1, E2F7, CREB5, ZNF620, KMT2C, ZNF572, SATB1, ZNF423, ZNF248, FOXF2, ZNF692, AKNA, TULP4, ZNF761, PROX1, ZNF750, MTA2, ID3, NKX1-1, NOBOX, HOXC6, MYCL, FOXP2, OVOL1, ZNF85, GBX2, RLF, DLX1, ZNF408, NFX1, ZNF184, SRF, CIZ1, SOX4, MESP2, PEG3, ZNF875, ZNF213, ZNF789, MTA1, ZNF418, ZNF398, CREBRF, KLF11, CUX2, ZNF880, CEBPB, PPARG, GLIS3, HNF1B, ZBTB8B, ZNF138, GATA1, HOXB7, LEUTX, ZBTB25, MBD2, JUN, ZNF25, BAZ2B, FOXN2, HSFY2, NFXL1, TGIF1, MYBL1, NANOGNB, ZNF701, THAP8, ZNF718, BACH2, ZNF518B, BLZF1, HOXC4, MESP1, NPAS4, ZNF655, ZNF43, KLF14, RXRA, ATMIN, AHR, KLF8, ATF6B, RUNX1, ERF, SIX3, KLF17, YBX1, PROX2, HOXC11, NR4A2, ZNF14, YBX3, ZFP69, HOXB9, HIF1A, ZNF419, ELF2, SMARCE1, EBF1, CREBZF, ZNF677, NKX2-2, ZKSCAN5, NEUROG2, THRB, VDR, RXRG, ZNF671, SOX7, ZNF534, FOXG1, ZNF563, ZNF549, ZNF626, ZBTB14, ZBTB32, ZNF395, FOXB1, FOXN4, ZNF773, ZBTB7A, HSFY1, TCF21, VENTX, ZNF697, BHLHE23, NPAS1, RARA, ZNF473, ZNF853, ZNF18, RARB, RAG1, HMBOX1, FLI1, ARID1B, ZNF652, HOXA4, LHX4, ALX3, SATB2, ELF1, ZNF501, SRY, ARID5B, SIX6, SIX5, CSDC2, ZNF84, ZGPAT, CIC, LHX5, CREB1, ZIK1, ZNF497, ATF7, HSFX3, TPRX1, NSD2, SMAD9, ARNT, TCF23, ZNF205, ZFP37, NR3C1, HOXC8, EGR3, ZSCAN30, PBX2, TBX5, STAT6, GSX2, MXD1, GMEB1, NHLH2, OSR1, ZNF778, ZFX, ZNF568, NFE2L1, RFX8, ZSCAN5A, ZNF845, POU4F2, TMF1, ZNF22, DBX1, SMAD6, CDIP1, ZNF782, ZBED5, ZNF850, ZNF765, MAF1, ATF4, SOX5, SOHLH2, ZNF597, BBX, ZNF679, ZNF622, AEBP2, GFI1B, TFDP3, ZNF562, ZNF493, POU2F2, CAMTA2, DMBX1, HOXD3, MYB, OVOL3, ASCL2, PAX9, ZNF333, ZBTB39, ZNF682, ZNF19, HAND1, ZNF124, NR1H4, SOX14, MYNN, ZNF70, TCF19, SP7, ZNF649, MAFK, ZNF461, PAX7, BNC2, HOXD1, FOXM1, ZNF566, ZNF547, KRABD5, ZNF611, ZNF583, TCF4, BATF, POU6F1, ZNF207, GATAD2A, SALL4, ZNF273, HOXA5, DMRT2, ZNF410, ZNF432, ZNF175, ZSCAN20, ZNF808, ZBTB20, ZFP2, GMEB2, FOXF1, NR0B2, IRX5, ZBTB12, ZNF675, ZNF735, FOXI3, FOXO1, MXD4, HINFP, WIZ, ZNF829, ZNF74, ZGLP1, SP5, ETV5, GLI1, ZBTB49, LYAR, RFX5, KLF4, POU4F3, MBD1, NKX2-3, TCF3, ZNF771, ZFAT, SMARCC1, NFIX, MAFA, ZFP28, SNAI3, ZNF684, ZNF83, E2F1, ZNF226, ZNF319, ZNF230, NKX6-1, ZNF532, BMAL2, MSC, FOXE1, ZNF674, MYRFL, ONECUT1, ZNF780A, ZKSCAN1, ZNF486, ZNF283, YY1, ARNT2, ZNF385A, ZNF345, RAX, TBX4, MLX, ZKSCAN2, ZNF558, ZNF844, ZBTB1, TRPS1, IRF5, FOSL2, ZNF479, ZNF683, PAX1, MIER1, SOX30, MEIS3, ZNF726, CDC5L, DMRTC1B, ZNF45, FOXD3, ZNF296, NFYB, MYOD1, FOXD1, GRHL2, ZNF564, ELK4, ZNF397, FIZ1, PBX4, CREB3L3, ZNF174, ZFTA, ZNF286A, FOXA1, FOXL2, HES1, CEBPE, ZNF354C, TCF12, ISL2, IRF4, EVX2, FOXB2, ZNF23, CRX, DMTF1, YBX2, ZNF90, ZNF134, POU2F1, GSC, ZNF467, ZNF883, FOXD4, ZNF710, ZNF317, NFATC2, ZNF441, ZNF468, NKX6-2, ZFP64, PRDM8, PIAS3, MEIS1, LITAF, NRF1, NHLH1, ZBTB7C, NCOA1, GLMP, ETV3, ZNF282, ZHX2, ESX1, BARHL1, ZIC2, ZNF431, KLF5, ZNF229, CTCFL, PBX3, MYC, ZNF160, PRDM11, ZNF544, ZNF232, SOX21, FOS, ZNF639, ZNF430, TLX1, CPEB1, ZNF34, LIN28A, SMARCA1, CDX2, ZNF24, ETV4, HBP1, TSHZ1, ZNF99, YEATS4, ZNF197, PHB1, E4F1, RORC, ZNF740, TEAD2, SOX1, OTP, RFX1, ZNF219, LCORL, DMRT3, MTA3, TEF, SMAD2, ERG, SSRP1, THAP5, PRDM15, ZKSCAN3, HOXC9, PRDM14, ZNF267, ZNF57, SP110, ZNF214, ZNF560, LRRFIP1, SPDEF, GTF2IRD2, PRDM9, GCM2, ZIC5, ZNF460, ZBTB26, CEBPD, KHSRP, GLI2, ATF2, FAM170A, GCFC2, TFEB, TFCP2, HMGXB3, GTF2IRD2B, UBTF, ZNF280D, SMAD3, TAL1, ZNF654, CCDC88A, SLC2A4RG, ZNF98, ZNF17, ZNF347, HOXB8, HOXA13, PLAG1, HOXB3, ZNF841, ZNF529, STAT2, TGIF2LX, MIS18BP1, ZNF552, CCDC169-SOHLH2, ZNF613, POU4F1, PRDM12, SOX9, CENPT, TFEC, BORCS8-MEF2B, ETV7, ZNF266, HOXD4, ZNF546, EGR4, TBX1, HOXA6, ZSCAN31, ZNF438, ARID4B, ZNF117

Column: 12859_2021_4093_MOESM1_ESM.xlsx-Table_S2-Unnamed_1; 12859_2021_4093_MOESM1_ESM.xlsx-Table_S10-Unnamed_1
Caption: Seven nucleosome-TF interaction patterns for **1**  Additional file 1. Supplementary Tables S1 to S13
Genes (1632): L3MBTL3, GSC, ZNF704, ZBTB41, HMGXB3, NKX2-6, SOX7, ZNF286A, ZSCAN21, ZSCAN10, ZNF256, HEY1, ZNF541, ZNF90, POU3F2, HOXC11, PRDM8, ZNF699, HOXD10, ZHX2, FOXA1, FOXN3, ZSCAN22, ZNF470, ZNF770, ZBTB7B, ZFP57, ZNF525, INSM1, FIGLA, SPZ1, ETV2, ZNF607, ZNF433, MESP1, MEOX1, NPAS4, ZZZ3, GLI1, ZFP91, SP110, GATA1, HOXB6, ZNF836, OSR1, FOXE3, IRF3, ZBTB16, PAX5, NHLH1, ZNF646, JUN, HMGB1, ZNF644, ZNF232, ZNF28, ZNF528, ANKRD30A, HOXA11, ZBTB49, IRF8, ST18, ZNF586, ZSCAN32, NR1I3, NOBOX, POU4F3, TULP4, ZNF384, SMAD3, MECOM, ZNF398, ZSCAN18, ZFX, PROP1, ZBTB39, PHB1, ZNF404, ELK3, MAZ, THAP10, HDX, HES5, SP100, ZNF480, NPAS1, MAF, LYAR, ZNF511, PGR, HOXD13, CTCFL, ZNF239, ZNF397, ZNF551, EVX2, SOX21, RFX6, UBP1, ASCL4, ZFP42, MEIS2, ZFP90, IRX4, SMARCA1, KLF12, DMRTA2, ZNF93, LITAFD, ZNF589, POU2F1, AHRR, TOX, ZNF765, ZNF512B, ZSCAN30, GLI3, ZNF732, ZNF620, NPAS2, CDX1, ZNF674, ZNF514, RXRB, ATF7-NPFF, ZNF20, FOXH1, ZNF225, ZBTB38, ZNF585B, ZNF700, CREB3L2, ZNF555, SALL1, ZNF35, ZNF557, NR2C2, HOXD8, ZNF154, CPHXL, FOXQ1, LCORL, ZNF576, ZNF529, ZNF630, ZNF18, ZNF708, NR2F2, ZNF534, HOXB4, SIM1, ARID5A, SNAI1, PAWR, NCOR2, TADA2A, ZBTB42, ZNF331, ZNF649, ZIC4, NFE2, ZBED4, CASZ1, NANOGP8, ELF4, ZNF626, ELK4, TOX3, SPDEF, BBX, KLF16, ZNF2, GMEB2, LITAF, CSRNP3, HMBOX1, ZNF121, IRF2, TFB1M, ZNF234, ZFP28, NR2E1, RLF, LRRFIP1, ZNF718, VSX1, BHLHE41, SOX8, ZNF160, FOXD4L4, YY1, HSF4, ZBTB26, AR, ATF3, HOXB5, CPEB1, PBX1, FEZF2, NFIC, PAX7, DMRT3, FOS, TP63, GPBP1, ZNF853, JUND, SOHLH2, ZGLP1, TBX3, NKX6-2, ZNF691, ZBTB21, ALX4, ZNF746, TWIST1, ZNF267, HLF, OSR2, PRDM10, SP9, ERG, HIF1A, ATF2, MYSM1, ZNF639, SREBF2, ZNF629, ZNF527, MIDEAS, FOXD4L3, NKX1-2, FOXJ2, KLF14, IRF4, TBX20, HOXA10, ZNF449, ZNF420, SMARCAL1, ZNF143, SNAI3, ZNF805, ZNF426, IKZF2, ZNF84, OTX1, IRX3, ZFY, DUXB, ZNF43, ZBTB33, ZNF664, ZNF587B, PAX3, GTF2IRD2B, OLIG2, ZNF628, ZBTB17, ARID5B, HOXA1, TCF12, SP2, ZBTB7C, GABPB2, ZNF717, PAX9, HBP1, ZBED6, VEZF1, BAZ2A, ZNF736, FOXJ1, NR1I2, IRF6, E2F5, ZNF749, LBX2, HMG20B, PKNOX2, GTF2IRD2, ZNF276, DBX2, ZNF544, LBX1, TFAM, ZNF184, ZNF479, RFX4, NR2E3, EHF, RAX, ZNF777, LHX8, NR1H2, SAMD11, ZNF417, XBP1, TCF21, BCL6, ZNF227, RORA, RELB, ZNF792, SPI1, ZNF490, ZNF324, THAP4, TFDP1, CREBZF, LHX1, SP140, ZKSCAN3, ZSCAN9, GBX1, ZNF679, ZNF473, GLIS2, HIF3A, ANHX, CDX4, NCOA1, ZNF74, ZNF891, ZNF662, POU3F1, ZNF768, HOPX, HEYL, ZBTB10, RHOXF1, ZNF37A, LIN28A, ZNF705B, ZNF846, TBX5, ZBTB20, ATOH1, AEBP2, DBP, GON4L, ZNF608, RHOXF2, ZNF24, DLX4, ZNF487, ZNF347, ZNF614, ZSCAN4, JARID2, UBTFL1, ZNF395, PRDM4, PRDM16, NR4A3, ATF6, GATAD2B, CREB3, LMX1B, ZNF76, GABPA, ZNF23, ZNF148, ZNF564, TBXT, ZFP1, ZNF524, PIAS1, ZKSCAN5, BATF, RXRA, TGIF1, ZEB2, RFX8, ZNF142, CC2D1A, LHX6, CSDE1, ZNF689, ZNF516, TAL2, ZNF695, ZKSCAN8, ZNF786, RFX5, ZNF146, OVOL2, RBAK, INSM2, TLX1, IRX6, TAX1BP1, ZBTB24, HOXA2, TGIF2LX, ZNF785, DMBX1, ZNF180, ZNF230, TSC22D1, CIZ1, ZNF654, ZFTA, NKX3-1, ZNF844, ZNF277, CAMTA2, USF2, ESRRG, ZIC2, ZKSCAN4, ZNF280C, SPIB, SIX2, MYBL2, PKNOX1, FOXI3, ZNF318, SATB2, TSC22D2, NFXL1, ZNF519, SP6, SCX, ZBTB14, MYCL, ZNF407, ZNF418, PAX2, NKX2-4, FOSL2, PRDM5, ZSCAN5B, FOXP2, ZNF423, ZNF443, FOXD4L1, POU2F2, NR4A1, ZNF281, FOXO3, ZNF471, FOXC2, ZNF726, ZBTB12, ZNF182, ZNF391, PLAGL2, NR3C1, CDIP1, SEBOX, THRA, ZSCAN29, ZNF333, ZNF70, GATA5, LIN28B, ZNF787, ZNF17, ZNF750, ZNF394, POU5F1B, ZNF793, LHX2, MIER1, TSHZ3, ZNF597, SOX5, ZNF780A, PRDM6, GRHL1, ZBTB48, ZNF236, SIX3, NFE2L3, ZNF251, ZNF574, PTF1A, GSC2, TEAD2, FOXB1, ERF, ARID3B, CEBPE, ZNF710, HMG20A, FOXD4, FOXC1, ZNF860, CCDC88A, ZNF222, ZFP64, FOXR1, XPA, ZNF311, ZNF382, ZNF30, TEAD3, ZNF274, ONECUT2, RHOXF2B, STAT6, KRABD5, OLIG3, HSFX2, ZNF653, ASCL2, HES3, ZNF284, TULP2, ZSCAN1, ZFP14, HOXA5, GBX2, ZNF75D, MLXIP, TCF3, PAXBP1, ZNF668, FOXO1, ZNF513, ZNF709, STAT3, ZBED1, E2F4, SIX1, SP1, ID2, NR1H3, ZNF208, FOXD2, ZSCAN23, EBF2, ZNF721, LEF1, TFEB, SOX12, CEBPD, ETV3, ZKSCAN2, ZNF205, ZNF491, ZNF493, NEUROD1, TAL1, ZNF343, MYT1L, THAP2, THAP7, PROX2, SUB1, CPHXL2, NFIX, RCOR1, HOXC10, EMX2, PAX6, THAP8, TCF25, ISL1, ZNF283, ARID3C, HIVEP2, ZFP36L2, ZNF214, HIVEP3, ZNF729, PHOX2A, CSRNP1, ZFPM2, E2F8, NKX1-1, ZNF506, HOXA13, ZXDA, TBR1, KIAA1549, TULP3, ZNF789, LEUTX, KHSRP, ISX, ZNF577, TFAP2C, KLF7, HOXA9, ZNF701, IRX1, EGR1, TSHZ2, MXD4, TBX4, EN2, YY2, ISL2, ZNF48, ZFHX4, DMRTC2, HOXB9, PRDM14, ZNF266, FOXL1, ZNF215, REL, ZNF585A, AFF4, BARHL2, HOXB2, ZBTB22, ZNF367, ZNF81, HOXD3, FOXE1, ZBTB8A, ZNF764, ZNF92, ZNF648, ZNF100, TPRX1, ZNF888, ZBTB47, GCM2, ZFP36L1, SRY, ZNF852, TCFL5, CEBPZ, ZNF669, ZNF107, ZNF618, ZGPAT, ZNF560, DLX1, IRF7, TET2, LCOR, ZNF322, ZNF783, IKZF4, NR1D2, SOX15, SLC2A4RG, TBX19, ZNF722, TFCP2L1, MIER3, THYN1, DEAF1, PLEK, ZNF763, HIC2, PRDM12, WT1, HOXC12, ZNF641, OVOL1, ZNF613, TBX22, ZNF414, ZNF436, PHOX2B, TCF24, TERB1, ZNF892, ZNF615, ZNF195, HES1, HOXD9, PBX3, ZBTB44, NR3C2, HOXD11, POU2F3, ZNF133, SMARCC1, DBX1, ZNF223, SMAD4, HOXA4, DRGX, HSF5, MYOG, POU1F1, AIRE, SOX9, TFAP2A, DUX4, RAG1, NME2, TFEC, ZNF34, PBX4, CDC5L, MBD3, DLX3, ZBTB25, ZBTB1, LHX5, ZNF671, NFATC1, ZNF341, PARP12, ESRRA, TEAD1, ZNF280A, NFX1, NEUROD2, ZNF316, NFE2L1, POU3F3, NPAS3, GATAD2A, E2F2, SALL2, ZNF800, ZNF567, NR5A1, ZNF610, FOXP1, LYL1, BNC1, KLF8, TBX1, ZNF517, ZIM2, ZNF468, ZNF135, ZBTB45, NSD2, NR1D1, ZBED2, KLF10, ZKSCAN7, HOXB13, HMGXB4, ZNF77, ZNF285, ZNF212, NR1H4, THAP5, TERF1, EMX1, SALL3, ZNF362, TLX3, TCF23, FOXD4L6, ZNF621, RUNX3, ZNF526, ZBTB18, ZNF813, GLIS3, UNCX, TSC22D3, MAFA, ZNF140, ALX3, ZIM3, PPARG, ZFHX3, HIVEP1, FOXJ3, ZNF735, ZNF850, ZNF45, TBX15, ZNF432, SNAI2, HOXB7, ZBTB46, ZNF296, ZNF595, ZNF684, KLF4, ZNF326, PIAS4, TBX2, HMX1, ZNF235, AFF2, ZNF383, DLX6, HMGA2, FOXA3, GABPB1, POU5F1, CSRNP2, ZNF579, ZNF441, ZNF211, ZNF681, CTCF, TWIST2, GATA4, GRHL2, NKX2-5, KLF17, VDR, ZNF416, HMGA1, TFDP3, ZNF500, ZNF229, ZNF483, LHX9, ZNF141, MYRFL, ZBTB43, CCDC169-SOHLH2, MITF, BCL6B, ZNF202, IKZF1, ZNF518A, HSFX4, SOX13, ZNF273, IRF5, NR0B2, SP4, STAT5B, NEUROG2, ZBTB37, MSGN1, MAFK, CSDC2, MAFB, DMRTC1, NKX2-2, GSX1, ZNF605, FOXK2, ZNF780B, SOX10, FOXD1, ZNF705G, RFX7, RXRG, BACH2, ZNF773, MXD3, ARID1B, GATA6, OVOL3, ZNF622, IKZF3, PIAS3, ZNF507, ARID4B, ZFP69B, ZNF658, RFX3, HMGB3, MAEL, ZNF25, ZNF687, HES4, ZNF446, ARID1A, ZNF587, RBPJL, MTA2, ZNF280B, ZFP3, ZNF596, AHCTF1, PDX1, STAT1, GTF2I, BLZF1, MEF2D, CUX2, ZNF425, DLX5, BARHL1, PIAS2, RCOR2, ZNF571, ZNF329, ARID4A, THAP3, ZNF79, RFX1, TOX4, JUNB, MYBL1, DLX2, ZNF460, MYNN, ZNF85, ZIC3, FOXI2, ZNF678, EBF4, ZNF138, TFAP2B, USF1, ZNF264, FOXF1, HOXA7, E4F1, ZXDB, THAP11, BHLHA9, ZBTB2, KLF18, NKX6-3, FOXA2, PRDM9, NFIB, CNBP, EPAS1, CLOCK, ZNF530, HNF4A, USF3, ALX1, TADA2B, ZNF540, ZBTB34, TBX6, ZNF554, ONECUT1, ADNP2, EGR3, TBX10, BMAL1, ZNF181, ELF3, ZNF502, FOXD3, PPARA, NR5A2, ONECUT3, ZNF835, ZSCAN12, MZF1, ZNF429, ZNF99, ZNF879, FERD3L, YBX2, VAX2, SMAD7, DPRX, NEUROD6, TCF15, SMAD1, ZNF12, ASCL1, ZNF670, PLAGL1, GMEB1, ZFAT, ZNF606, KLF13, ZIC1, ADNP, EGR2, ZNF667, ZNF197, BHLHE40, MEF2C, ZNF134, TP53, ESR1, ZNF688, ZNF213, HES7, NFYB, ZIC5, ZNF32, MIS18BP1, BAZ2B, PHTF1, ZNF616, ETV1, ZHX3, HOXC13, ZNF101, ESR2, NFATC4, ZMIZ1, ZNF503, ZFPM1, ZNF782, ZNF280D, KLF15, NOTO, GATA3, ZNF655, HSFX3, ZBTB6, ZNF300, ZNF33A, ZNF217, FOXS1, ZBTB35, ZBTB40, ZNF771, ZNF385A, HOXC4, FOXI1, LTF, HMGB2, MESP2, CDX2, ZNF563, MTA3, PITX1, GCFC2, L3MBTL4, ZNF548, PBRM1, PRDM11, MSC, ZNF578, EVX1, HMX2, KLF6, HOXB8, SP5, UBTF, JDP2, SETBP1, MYT1, CEBPB, RFX2, FEZF1, ZNF761, STAT2, ZNF611, ZNF716, PRDM1, THAP9, ZNF189, CIC, REST, ZNF510, ZNF609, MYF5, ID3, ZNF91, POU6F1, NFRKB, SOX6, ZNF623, ZNF462, MAFF, ZNF287, LOC728743, PAX4, ZNF660, FOXG1, ZNF599, ZNF652, FOXO6, TMF1, THAP12, EN1, SETDB2, ZNF580, HOXA6, CENPA, ZNF175, ZNF584, ZKSCAN1, ZNF165, MNX1, PAX1, ZNF814, SSRP1, THAP1, ZNF549, ZNF625, ATF5, SOX1, HSFY2, CEBPA, ZNF10, AFF3, ASCL3, ZNF174, ZNF728, ZNF561, ZNF775, ZNF676, ZNF221, GCM1, ZBED5, EOMES, CARHSP1, RREB1, MSX1, MECP2, SP8, ZNF575, ZNF324B, POU3F4, PRDM15, ETV6, ZNF823, ZNF784, CEBPG, MYC, ZNF439, CREB3L3, GLMP, RELA, ZNF248, TGIF2LY, ZNF304, HNF4G, TFCP2, ZNF568, ZNF219, ZNF841, ZNF562, FOXF2, ZNF546, ZNF711, DNAJC2, ZNF627, NKX2-8, RFXANK, TFAP4, TEF, SATB1, PRRX1, PLAG1, ZNF431, HNF1A, PEG3, ZFP41, SOX18, ZNF790, ZBED3, SHOX2, SP7, ETV5, CREBL2, ARID3A, ZNF3, KLF1, ZNF488, ZFP92, RBPJ, MXD1, ZNFX1, FOXN2, NFYC, ZNF536, ZNF444, MLXIPL, ESX1, ZNF442, POU6F2, ZNF66, AKNA, ZNF440, FOXD4L5, ZNF396, NFKB1, SOX3, ZNF677, FEV, ARX, DMRTB1, DACH2, HSFX1, ZNF16, CREB5, ZNF467, ZNF878, TRPS1, ZNF224, RERE, ZNF566, ETV4, DDIT3, ETV7, POU4F2, CREBRF, ZNF569, RUNX1, ARID2, ZNF260, NRF1, ZBTB32, ELK1, RUNX2, HOXC9, ZNF550, TEAD4, ZNF75A, SOX17, ZNF334, NFIA, NCOR1, ZNF320, TFAP2D, THAP6, ZNF837, ERFL, KLF2, ZNF354B, ZNF570, ATF1, ZNF592, ZNF791, ZNF600, ZNF730, ZNF69, ZNF518B, SCRT1, ZIK1, IRF9, EBF3, ZNF692, SIX4, PITX3, LHX4, TLX2, GATA2, ZNF366, SP140L, FOXB2, RCOR3, ZNF337, MBD1, ZBTB8B, ZNF865, PATZ1, HOXD4, ZXDC, PAX8, PBX2, MBD4, GSX2, TCF7L1, RAX2, FOXM1, ZNF497, HAND2, ETS2, VSX2, SIX5, IKZF5, REPIN1, ZNF559, ZNF573, ZNF766, ETV3L, HSFY1, TSC22D4, MYCN, HHEX, TCF19, NR2F6, SIM2, ZNF624, YEATS4, BMAL2, HIC1, TP73, RBCK1, CENPS, SOX2, ZNF461, PRRX2, MKX, ZNF619, NKX3-2, ZNF827, EGR4, ZNF354A, BCL11B, ZNF207, SOX4, ZNF772, ZNF558, NR6A1, ZNF672, IRX5, CENPX, YBX1, SMAD5, SMARCC2, HOXA3, ZNF484, ZNF875, YBX3, NKRF, BSX, ZFP2, DNAJC1, NFKB2, BATF2, RORB, ZNF268, ZNF552, MTA1, ZNF816, POU4F1, ATOH7, ZNF257, NR2F1, ID1, ZHX1, FIZ1, MYEF2, CARF, ZFP62, GZF1, FOSL1, AFF1, MLX, ZNF582, FOXN1, ZBTB5, ZNF547, BCLAF1, ZNF740, ZNF581, ZNF705D, GTF3A, MXI1, IRX2, MYRF, ZNF706, DMRTA1, HOXC5, FOXN4, NFATC2, GATAD1, IRF1, TFE3, NKX2-1, PMS1, DMRT2, MEOX2, MAX, ZBTB4, ZEB1, TBX21, STAT4, MEIS3, NANOG, FOXL3, ZNF492, ZNF572, DUXA, BARX2, HOXB1, ZNF496, NFIL3, ATOH8, ZNF880, ATF4, TCF7L2, TERF2, ZFP37, CREB3L4, CREB1, LRRFIP2, CAMTA1, ZNF14, FOXK1, SETDB1, SPIC, PURB, RARB, ZNF263, THRB, E2F1, MYF6, HES2, CREB3L1, PURG, MGA, ZNF282, KLF3, NFE2L2, ZNF302, FLI1, ZNF8, ZNF226, HOXD12, NFATC3, NANOGNB, ZNF675, HOXC6, ARNT2, SMARCE1, ZNF169, ZNF682, CENPT, ZNF697, ZNF512, ZNF124, TSHZ1, MEF2A, FOXO4, ZNF155, MNT, BHLHE23, ZNF275, POU5F2, NKX6-1, TFAP2E, ZSCAN16, HLX, MAFG, SOHLH1, ZNF253, ZNF335, ZNF26, CBFB, BATF3, ZNF532, ELF5, OTX2, NEUROG3, ZNF233, E2F7, LMX1A, TTF1, ZNF565, GTF2IRD1, SMAD6, ZNF200, MBD2, ZNF778, ZBTB11, ZFP69, TCF7, ZNF98, ZNF250, DMRTC1B, VAX1, HES6, SIX6, ZNF724, ZNF19, ZFP82, WIZ, ZNF829, GFI1B, ZNF292, ZNF177, BARX1, SMAD9, ZNF112, PROX1, ZSCAN31, HSF1, GPBP1L1, ZNF132, ZNF469, ZNF7, SREBF1, KMT2C, STAT5A, ZNF501, FOXP4, TOX2, E2F6, NR0B1, ATF7, ZNF845, NEUROD4, ATMIN, ZFHX2, MAF1, GLI2, ZNF22, TULP1, ZNF350, ZNF556, KLF5, ZNF254, HOXD1, DMTF1, BHLHA15, ZNF57, NFAT5, CUX1, TGIF2, ZNF358, ZNF714, NR2C1, ZNF33B, GLIS1, MYOD1, PITX2, DMRT1, SOX11, EBF1, ZMIZ2, ZNF83, JAZF1, ZNF594, HEY2, BNC2, ETS1, BHLHE22, ZSCAN5A, ARNT, ZNF319, ZNF774, ZNF713, PPARD, ZNF445, E2F3, GFI1, MSX2, MEIOSIN, ZNF41, TCF4, ZNF727, CAPN15, TRERF1, WDHD1, ZSCAN5C, SRF, TBX18, ZNF665, HMGB4, NEUROG1, FOXL2, ZBTB3, LHX3, HNF1B, ZSCAN2, ZNF776, SOX30, ZNF707, SMAD2, FAM170A, ZNF157, HELT, ZFP30, ZNF831, ZSCAN25, MLLT10, ZNF543, ZNF683, GRHL3, HOXC8, MYB, SON, NRL, HINFP, ZBTB7A, RORC, ZNF317, PREB, HSF2, ZNF583, ZNF430, ZNF354C, ZNF521, ZNF747, ELF2, ZNF680, ASCL5, MEIS1, ARGFX, ZNF486, AHR, NR4A2, ZNF136, OLIG1, ZNF408, ZNF485, PRDM13, FOXR2, HAND1, ZNF438, MTF1, ZNF705A, GLI4, CREM, ZNF114, MIXL1, SCRT2, KLF11, ZNF454, NKX2-3, FOSB, ZNF80, FOXP3, VENTX, ZNF44, ZNF799, ZNF345, SALL4, TUB, HOXB3, SOX14, RARG, ZNF808, ZNF821, TFDP2, ZNF71, BACH1, RARA, ZNF737, ZSCAN20, PURA, ID4, PLSCR1, SFPQ, KLF9, NFYA, ZNF419, ZNF696, HESX1, OTP, PRDM2, SP3, ATF6B, DACH1, SNAPC4, ELF1, CRX, NHLH2, ZNF410, HMX3, ZNF415, ZSCAN26
